Paper: PMC3631133
Gene lists read by software from the paper's tables and supplementary files (Rummagene). Names were converted to human gene symbols, whatever the organism studied; row order is not kept.

Column: 1743-7075-10-28.nxml--Gene
Caption: (both from Tecan, Männedorf, Switzerland). The integrity of the total RNA was checked by **1**  Characteristics and performance data of the primers used for reference gene-stability measure M and qPCRReference genesATP5BCANXMDH1RPL13TOP1YWHAZTarget genesIGF-1FBXO32TRIM63
Genes (8): TRIM63, TOP1, FBXO32, ATP5F1B, RPL13, MDH1, YWHAZ, CANX
